Source: Rummagene, which extracts columns of genes from supplementary tables. Genes are given as human symbols even where the study used another organism, and not in the table's order.

Genes (50): RAD21, NF1, MYO18A, BAG4, NCOA2, MLLT6, ATG5, CDC73, MBTD1, GRHPR, PRKDC, EMSY, FANCM, SS18L1, AXIN1, MAP2K1, BCAS3, ERBB2, GIT2, LASP1, POFUT1, SLC7A5, KDSR, MLF1, PTK2, GRB10, FANCD2, NSD3, ERLIN2, TCEA1, ECT2L, CCDC6, TPD52L2, KAT6A, RECQL4, CDK12, CASP7, VHL, MDM4, KMT2D, INPP4A, SIN3A, CCND1, PPP2CB, SMAP1, HOOK3, SMAD2, CLTC, SETBP1, MALT1
Column: 13058_2020_1379_MOESM2_ESM.xlsx-S3-S3_Top_50_CNA_genes_correlated_with_RNA_expression
Caption: RNA-seq read counts and mapping percentages were calculated (Data Supplement S**1**)  Additional file 2 Title of Data: Data Supplement, Description of Data: Supplemental numerical data supporting manuscript labeled in excel tabs as S1-S9

Genes (255): FRK, KDM4C, TRIM24, FRYL, ESR1, MCL1, NKX2-1, LRRK2, KIAA0232, STIL, CEP170B, TGFBI, TAF15, KSR1, ATR, NGFR, BRCA2, RASAL1, CDH11, NGF, ZNF585A, ARID2, FOXO3, HIF1A, KIT, ERBB2, RUNX1, MAP2, IRS4, KMT2C, MUC1, CIT, ARID1A, GATA3, XRCC6, KLK7, RELN, DUSP9, EP400, DST, PIK3CA, ALDH2, SMAD2, LRP1B, TAOK1, FLT4, BTG2, BRD4, MADD, CDK12, TGFBR2, PPP1R13L, PRDM7, FOS, NEURL1, NCOA1, SPTBN1, TPR, NOTCH3, SORT1, ELK4, TYK2, CDH1, RNF213, AHI1, TMPRSS2, CDK5RAP2, BCL9, CSNK2A1, KLHL6, TNFAIP3, ABL2, SUFU, PTCH1, DLL3, GATA2, USP42, CCNA2, MAP2K7, CTSA, FAS, CREBBP, EPHA10, PER1, PSD3, SPEN, NCSTN, AFDN, OFD1, MAGEE1, GTSE1, WNT7B, ROBO1, IFNG, ATM, SETBP1, RICTOR, RGPD4, KALRN, WDR90, COL1A1, EDNRB, STAT5B, PCLO, ASPH, MEF2D, PAG1, GNAS, FNBP1, JAG2, RECQL4, TEAD2, BRD1, EIF4A2, CASP7, GNAI1, BCORL1, CD44, HSPA2, CXCR4, ZMIZ1, BAIAP2L1, NFE2L2, WDCP, LPP, TET1, ERCC6, FBN2, AUTS2, PRKDC, RTEL1, ATRNL1, POM121, PDE4DIP, DLEC1, GRM3, PMS2, KAT6B, MLF1, SNX29, TP53, TSC2, MECOM, GRIN2A, KMT2D, PASK, SLX4, BCR, S1PR2, TAL1, FUS, ARHGEF7, ZNF703, STX5, EP300, IL1B, AMH, NFATC2, WNT11, CANT1, AXIN1, CUX1, POM121C, ZC3H7A, FCGBP, EPHA3, AKAP9, ITGA7, FBXW7, RHOD, LAMA5, LGALS3, FOXO1, PLA2G2A, SPTAN1, PPP2R1A, SH3D19, ECT2L, PTEN, HHEX, DAB2IP, PAX5, JARID2, TFEB, DGKZ, HMGB1, ANGPT1, BCOR, TP63, GLI1, FCGR2C, BAZ2A, STRN, KAT2B, ATRX, CRTC1, INPP4A, NBR1, NCOR2, ZNF687, KDR, CARM1, RBM6, PATZ1, ASTN2, ERCC4, CBLB, MAP3K7, AFF1, PML, TNFRSF10D, NF1, CAMK2B, PTK2, ACACA, ANKRD28, RANBP2, KAT6A, DLL1, TPO, NUP107, RERG, BCL11B, ELL, PLCG2, LOX, PCSK7, IL12RB2, FANCA, ROS1, INPP5D, BIRC6, MAP3K6, MELK, RAD51B, BCL11A, KTN1, BRD3, RGPD3, SDHA, RYR3, TCF3, BAP1, HDAC5, DNAJB1, DNMT3A, TNC, FBXO11, LRP5, FZD8, TOP2B, WEE1, PTCRA, MSH3, LMO7
Column: 13058_2020_1379_MOESM2_ESM.xlsx-S4-Unnamed_12

Genes (48): ZNF585A, NCSTN, PCLO, EP400, KMT2C, KIAA0232, LRP5, CEP170B, DNAJB1, BCOR, FBXW7, MLF1, ELL, AKAP9, KSR1, SETBP1, GRM3, ZC3H7A, NCOR2, FCGR2C, INPP4A, PPP2R1A, LGALS3, TP53, ARID1A, CREBBP, NCOA1, ROBO1, USP42, FRYL, CDK12, PIK3CA, TPR, RASAL1, COL1A1, PAX5, RELN, PASK, SPTBN1, FOXO1, DNMT3A, HDAC5, BRD1, GRIN2A, TNFRSF10D, AFDN, EDNRB, EIF4A2
Column: 13058_2020_1379_MOESM2_ESM.xlsx-S5-Unnamed_13

Genes (27): PIK3CA, LRP5, LGALS3, ARID1A, DNMT3A, INPP4A, FRYL, ZC3H7A, PASK, SPTBN1, PPP2R1A, NCSTN, MLF1, DNAJB1, CDK12, ELL, AKAP9, AFDN, BRD1, KIAA0232, TP53, TPR, KSR1, KMT2C, FOXO1, BCOR, EIF4A2
Column: 13058_2020_1379_MOESM2_ESM.xlsx-S6-Unnamed_2

Genes (1313): RUNX1T1, MSH6, HOXA9, TACC2, ERCC1, LPP, ACVR1C, OMD, MAGEE1, CCNB3, CENPF, SLC66A3, PPP1R13B, MN1, HTRA1, EXT2, HOOK3, SPTAN1, RTL8B, TTL, APC, BCAS3, PPARG, ATIC, FANCM, BTK, CASP8, POU5F1, GSN, TRPS1, BICC1, RMI2, RPS6KA2, CEP43, COX6C, TEAD2, RCSD1, MUTYH, SCN8A, P2RY8, KLF4, LRIG3, SOX2, BAG4, IGFBP2, NFATC1, XRCC6, ATR, TAF1, MBTD1, PLCB1, MAP2K7, AURKA, KDM6A, H2AC11, TENM1, XPA, SDHA, CTNND2, SPECC1, NDE1, TRIM33, CRTC3, AFF1, CHD6, MAP2K6, DDX20, CD79A, GANAB, LFNG, GNA12, ERCC5, BCORL1, SUV39H2, TMT1B, MLLT3, HMGA2, RRM1, DUSP22, HIF1A, EXOSC6, SNW1, ASTN2, CIP2A, EPOR, HDAC6, PIK3R2, YWHAE, CSF3R, GNA11, PICALM, INPP5D, WNT6, PIM1, SNCG, CDKN1C, TNFRSF10D, ZNF24, TPM3, UTP4, TSC1, BRCA2, MLF1, ZFTA, H2BC12, ETS1, SNAPC3, WNT8B, GSK3B, AFF4, SMAD2, APLP2, ACKR3, PPP4C, VEGFC, TMEM230, TNFRSF14, PAX3, FOS, CEBPD, TPD52L2, JARID2, TPR, TGFB2, TPM4, EDIL3, DNMT3A, DKK2, AHI1, DNMT1, GNG4, CHN1, THBS1, BCOR, IRF8, PCBP1, CD8A, VHL, ADM, BAZ2A, MAML1, EGFR, ASPSCR1, CDKL5, BCL2L2, TPO, PLCG2, TRHDE, ABL2, MDM2, KMT2D, CPS1, CREB3L1, TGFBR3, MALT1, SLX4, SMARCA1, TCF3, NACA, CIITA, BCL11A, XPC, MMP7, FANCC, STAT4, NCOA3, SORT1, SETD7, TFPT, LAMA1, FUS, CD36, PAK6, XIAP, PER1, SMAP1, TEC, ANGPT1, CD58, LNP1, ETS2, KCNB1, ZNF687, COG5, MYB, CRKL, SERPINF1, MED12, DST, ERCC3, BIN1, JAK3, PDK1, TBL1XR1, GRIN2A, ZNF384, CLTC, ARIH2, FUT1, MCL1, SP1, LAMA5, CARM1, DGKB, KAT6B, TACC3, RTEL1, IKZF2, EYA2, GOSR1, PDGFD, TENT5C, GATA3, SLC7A5, RAD21, POT1, NT5C2, MRTFB, FGFR2, ELF4, CDK9, CAV1, MAPK8IP2, SORBS2, CPSF6, SHC1, FANCE, ID1, PIK3CG, ROS1, NPM2, IFRD1, WNT4, NRAS, HOXC13, BRD1, ARHGAP26, FHIT, NFKBIA, ASXL1, LTBP1, USP16, SMARCA4, EZH2, FZD8, CBL, BRIP1, SOS1, CCND3, SPTBN1, GNAS, IBSP, PMS2, SS18, EGF, CCL2, GATA6, ATRNL1, THADA, DDX6, CDC25C, ZNF521, COL1A2, ICAM1, STAT5A, EXT1, BCL2A1, CCT6B, NDC80, SH3GL1, STRN, WEE1, FRS2, CCNB1IP1, TMPRSS2, AKT3, MTUS2, WDR90, H3C2, GTF2I, TCL1A, MAPRE1, RBM6, VGLL3, DCLK2, ATG13, ETV1, TRIM24, CDK7, WSB1, CHD2, INPP4A, CDKN2B, MSN, GAS1, DIS3L2, IKZF1, TFDP1, PPP3CA, BKGD, LMBRD1, CNTRL, PMS1, FCGBP, ZMYM2, YY1AP1, MEF2C, MBNL1, PRMT1, TNF, NUP107, FLNC, CD79B, FASLG, SBDS, NTF4, VTI1A, WWOX, TERF2, EPHB6, TCEA1, WNT11, ASPH, ZMYND11, HOXA11, TNC, MDM4, FGF14, UBE2B, WDFY3, FOSL1, ARAF, IL15, LRRK2, GADD45B, GRB2, SLC34A2, ECT2L, TYMS, CFAP68, TRAF3, LRPPRC, ERBB3, CDKN1B, TP73, LGALS3, RHBDF2, FGF2, NR4A3, SNX9, PDGFB, BCL6, AK2, KDM5A, RAD51B, PRG2, CUX1, KAT6A, CBFA2T3, HMGB1, TEAD4, CCNG1, H2AC16, PSMD2, MLLT6, IRS1, ESR1, SH3D19, FSTL3, MYCN, SRGAP3, AHR, ABCC3, H2AC6, EBF1, CDC73, ARID1A, PASK, SDHD, LEF1, UBE2C, BCL2, LHFPL6, GMPS, CHIC2, NBR1, NCOA2, HECW1, CAMK2A, RB1, CCDC88C, NFKB1, PRRX1, SERPINE1, TNFAIP3, CDK5RAP2, TUSC3, IKBKB, CDKN2D, ALDOC, POLD4, ERCC4, MATK, USP42, PML, NAV3, TIAM1, SKP2, EPS15, TOP1, ID4, WNT16, SH3GL2, STK11, LOX, COL1A1, EEFSEC, GNAQ, ARHGEF12, NIPBL, COL9A3, PIMREG, MAML2, NOS3, RASGEF1A, ACACA, DACH1, GDF6, MIPOL1, SMARCB1, GPHN, RANBP2, MFNG, FHL2, NIN, MAP2K4, IKBKE, DTX1, NUTM2A, CHUK, HSP90AB1, POFUT1, KDM4C, PTBP1, H2BC11, BIRC6, STAT1, ARHGAP20, RREB1, PATZ1, SSX2, MDH1, CDC14B, CCDC28A, GOT1, GRID1, FLCN, OFD1, NF1, PCNA, PSD3, PLEKHM2, AR, FRK, PAK1, DGKZ, ENPP2, CCNE1, SYK, ITGA8, HSPA4, MTOR, NCOA1, SH3BP1, FANCB, PDCD1, PCM1, DNM3, ITK, MAP3K7, PDCD1LG2, CHCHD7, MYBL1, WNT10B, RAC3, NUTM2B, TGFBI, NTRK2, FBXO31, PLA2G2A, PIK3CA, STYK1, RAD51C, ID3, AXIN1, WASF2, DIRAS3, FGFR1OP2, BCR, RARA, POLR2H, WRN, PTK7, MAD2L1, POU2AF1, NR6A1, ARHGEF7, FZD6, DLEC1, RECQL4, SMAD4, CAPZB, IGF1R, PDGFRA, CXCL8, IL2RA, TAL2, MUC1, U2AF2, PLAG1, MIB1, WT1, RPS21, PPP3CB, FOXP1, BTBD18, MAP3K14, INPP4B, KTN1, PHF23, YAP1, AXL, PBX1, EML1, CXCR4, DPM1, TFAP2A, NUP214, PRCC, PPP3CC, H2AC17, TLR4, ABL1, NOTCH2, ALDH1A1, CRTC1, H4C9, CLTA, ATP8A2, RASGRP1, TP53, CDC14A, IRF2BP2, POM121, MSH3, AMH, ALDH2, TYK2, FBXO11, ZFYVE19, SMAD6, AUTS2, CACNA1F, CTNNB1, KSR1, SHC2, MDC1, COL11A1, POLD1, FZD3, NUP98, IL7R, WNT7B, EPO, CILK1, CBLC, GID4, CAMK2B, SMAD3, HLF, WDR1, HDAC7, SQSTM1, ZIC2, FAS, KMT2B, WNT10A, CSF1, PLAU, RUNX2, DDB2, DDIT3, CDC50A, GRB10, DKK4, NCOA4, MLLT11, ETV5, IL1R1, MNAT1, HDAC1, KAT2B, EDNRB, SP3, DUSP26, PRRX2, KALRN, CD74, RUNX1, PRKCD, CBLB, CMKLR1, XPO1, ITGB3, BARD1, MAP3K6, CIT, SMARCA5, TET1, ITGA5, KDM5C, EPHA3, ZNF444, HIPK2, CKS1B, GRM3, FOXO1, DDX39B, BDNF, DICER1, CRADD, CTLA4, SOX10, FEN1, SOD2, RHOD, PFDN5, HNRNPA2B1, FANCA, NONO, LCK, TTK, AGR3, AKAP12, PRKCB, BACH1, SMC3, H2AX, PAFAH1B2, RCHY1, WDCP, PRSS8, TAOK1, WNT2B, PTPN6, CD19, CDC42, SRRM3, HDAC4, TGFB3, SSBP2, EPHA2, DDX3X, PPP2R1A, DGKI, ARFRP1, HAS2, TOP2A, ATF1, CHST11, MEAF6, RELN, SMO, HOXD11, ITGAV, ZRSR2, KIAA1549, SIRT1, MAPK9, IRF4, TP63, AURKB, PAPPA, FIP1L1, NGF, HEY1, SEC31A, DDX5, PTK2B, IL12RB2, MAF, KDSR, NOTCH3, CARD11, MAP2K5, NFATC2, RPN1, ERCC2, PTPRA, PHB1, ETV4, NF2, ITGA7, PHF6, SDHC, MRE11, CYFIP2, USP7, MITF, FGFR4, ST6GAL1, IL21R, MAX, SMC1A, LMO1, EIF4A2, PIK3CB, PPP2R1B, FLT4, ASMTL, CNTN1, TMEM127, ABI1, CHEK1, CDK1, ZBTB16, PAX5, MEF2D, RHOA, DDX10, NSD1, PRF1, CYLD, FNBP1, METTL18, TAF15, PDGFA, BCL11B, BCL3, NCOR2, FLI1, ZNF331, PPP2CB, PDCD11, PLAT, RAD51, FLYWCH1, PRKAR1A, TEAD3, BRWD3, RAP1GDS1, SOCS1, AK5, PAK3, JAG2, ERC1, IL1RAP, HGF, HDAC3, RAD52, PRDM1, MAP2, POSTN, PDGFRB, AMER1, ARRDC4, USP5, SLC45A3, FLT1, FLT3, TEAD1, ZC3H7B, DNAJB1, FZD2, GOLGA5, ZNF217, IRF1, TET2, TRAF2, SULF1, NBN, H1-3, FGF10, KMT2C, HSPA1A, PIK3CD, USP6, IL6, SUFU, PTPA, MSI2, CASP7, CARMIL2, ACSL3, CEBPA, PTPRK, GAS7, FGF13, BRD3, CLP1, YTHDF2, MAP3K1, NDUFAF1, HMGA1, CBFB, MB21D2, PTPRO, RASAL1, BHLHE22, CCDC6, HOXA3, ACVR2A, RPS6KA3, HSPA5, HDAC5, LRP5, GBP2, ZNF207, TERT, EPHB1, PTK2, MAP2K3, CCND2, PDE4DIP, SNX29, SDHAF2, YPEL5, IDH1, GATA1, PPP3R1, CDK6, MLLT1, PSEN1, MAFB, CTCF, PPFIBP1, DDR2, RICTOR, FCGR2B, MAPK3, EGR3, WWTR1, PPARGC1A, INPP5A, FANCI, BIRC3, LHX4, HES1, DNM2, BCAS4, FOSB, TFEB, HERPUD1, PALB2, ROBO1, EML4, AKAP9, DKK1, CSF1R, IRS2, FOXO4, UFC1, E2F1, NEDD4, GRHPR, CENPU, SOCS2, RAD51D, LGR5, LRRC7, DRC9, VCAM1, CDC25A, MAPK1, JUN, GRIN2B, HSPA2, FANCD2, CHMP2B, STAT5B, FBXW7, TCF7L2, CEP170B, KLK7, PPP2R2B, PTPRR, DLL3, ZFPM2, ABLIM1, SFPQ, NDRG1, DOCK1, U2AF1, CYP2C19, CCAR2, EPHA10, CTNNA1, RYR3, TSC2, PLCB4, TOP2B, OGA, CAMTA1, SFRP4, PCSK7, ZFP64, MTCP1, CARS1, TFE3, EGR2, CRLF2, BTG2, PRKACA, GPR34, ERBB4, RTN3, CTDSP2, PBRM1, MYH9, DLL4, SGPP2, RAD50, KMT2A, ATG5, EWSR1, RHOH, BTLA, SDC4, DEK, BMPR1A, RASGRF2, ZMIZ1, DTX4, HDAC2, SRSF2, PC, VEGFA, PTPN2, MKI67, FGF23, SET, ERBB2, KNL1, PEG3, MMP9, COL3A1, CANT1, CYP1B1, BTG1, RPL22, MSH2, LRRC37B, ACSL6, INHBA, EMSY, ATL1, PSIP1, HIPK1, CAD, NCKIPSD, ATRX, PRKCA, MYO1F, CD44, SOX11, GNA13, CREB3L2, BCL10, HHEX, PI4KA, FRYL, PTPN11, FBN2, RAF1, SPRY4, FGFR1, WNT5B, HOXC11, ALK, SIK3, SDHB, CALR, NUMA1, TBX15, LAMP2, ACE, FANCG, CAMK2G, LMO7, KIF5B, MYC, BLM, KDM1A, NSD3, KLK2, TRIM27, ROBO2, KLHL6, NFE2L2, BACH2, FLT3LG, ERLIN2, HOXD9, GLI3, IRAG2, CDKN2A, MECOM, GIT2, ZMYM3, STIL, RNF213, TIRAP, MPL, MAP2K2, RAC2, HRAS, EPC1, CDK8, EPCAM, PTTG1, SHTN1, MELK, LYN, RGS7, DCN, CACNA1G, LPAR1, CD274, CACNA2D3, KDR, JAK1, ELK4, CSNK1G2, TFRC, RERG, NAB2, H2BC17, EGR1, CDK12, MAPK8, LMO2, TCF12, WNT3, ZNF703, PRDM16, CHEK2, LASP1, FLNA, SGK1, NUP93, NODAL, GNAI1, SF3B1, SS18L1, CDH11, PRKG2, PPP1R13L, XBP1, RALGDS, NSD2, TFG, DOT1L, AHRR, IFNG, BAIAP2L1, SFRP2, BRSK1, HIP1, KRAS, TNFRSF10B, ACVR1B, NTF3, MAP2K1, CXXC4, CCN6, MYH11, PHF1, DPYD, TRAF5, IL1B, CSNK2A1, SETBP1, EYA1, RBM15, RPS6KA1, FGF1, SUGP2, CDK2, PPFIA2, PLCG1, VEGFD, KIT, SRC, RPTOR, CKB, DUX4, BUB1B, MYD88, TERF1, CTSA, CEBPB, NPM1, SERP2, UFM1, ARNT, IDH2, SPRY2, WIF1, HSP90AA1, S1PR2, CDH1, NFKB2, GHR, H1-4, MLLT10, RASGRF1, PRKDC, CEP57, FANCF, COMMD1, BCL2L1, PTGS2, LRP1B, NCSTN, DNM1, CCND1, CEP85L, EP300, FOXO3, ELOVL2, WDR70, RANBP17, PAX7, HUWE1, SPOP, MET, ANKRD28, AIP, H1-2, CD70, OLR1, FZD10, RPA3, FGFR3, TSHR, WDR18, ATF3, DAB2IP, RPN2, ERCC6, PPP1CB, CDK4, MACROD1, NFIB, NOD1, CDKN1A, SOCS3, H3-3A, ADGRG7, ACSBG1, RNF43, TRIP11, CCNA2, BAX, LPXN, SIN3A, TCTA, EED, ARID2, PLPP3, JAZF1, RAC1, STAT3, NTRK1, DAXX, TAFA2, ELN, HOXA10, GOPC, AKAP6, TP53BP1, SPEN, LRRC59, PTEN, KDM2B, NR3C1, NCAM1, SETD2, MGMT, CD28, APH1A, THRAP3, ETV6, RCOR1, LCP1, BAP1, PPM1D, TACC1, GATA2, AFDN, ERG, PCLO, REEP3, PIK3R1, BRD4, CASP3, EPHA7, LYL1, SUZ12, MYO18A, AKT1, CDKN2C, GTSE1, CREB1, JAK2, EIF4E, BCL9, ZC3H7A, CIC, STAT6, AKT2, KEAP1, EP400, KIAA0232, MEF2B, COL6A3, MAGED1, NGFR, CPNE1, NAPA, PKM, PROM1, RELA, TAFA5, DLL1, C2CD2L, PAX8, GLI1, CHL1, MNX1, MLH1, CD22, FH, CLTCL1, HNF1A, ADD3, APOD, GAB1, BMP4, GPC3, CREBBP, MEN1, BCL7A, PAK5, NOTCH4, SRSF3, TAL1, IGF1, AKR1C3, CNOT2, EZR, AHCYL1, IKZF3, AFF3, SARNP, NEURL1, FANCL, MADD, PRICKLE1, ANLN, NKX2-5, PLA2G5, SPP1, RABEP1, STAG2, CAPRIN1, BRAF, IGFBP3, SRF, KPNB1, ITPKA, CSF3, DUSP9, GRM1, NOTCH1, MRTFA, RRM2B, SLC1A2, MYCL, LIFR, TGFBR2, PTCH1, POMGNT1, ADGRA2, KANK1, ELL, PAG1, TNFRSF11A, FZD7, STX5, FAF1, ZNF585B, TLL2, DUSP2, BRCA1, ELP2, TNFRSF17, ATM, HEPH, RET, NTRK3, CNBP, SYP
Column: 13058_2020_1379_MOESM2_ESM.xlsx-S7-S7_limma_voom_differentially_expressed_genes_all_recurrences_vs_all_primaries; 13058_2020_1379_MOESM2_ESM.xlsx-S9-S9_limma_voom_differentially_expressed_genes_ESR1_depleted_recurrences_vs_matched_primaries

Genes (382): EPHB6, MKI67, WNT6, RAC3, CACNA1F, ATRNL1, FGFR2, DUX4, VEGFD, CCNA2, CDKN2A, FGF14, DIRAS3, PAK6, CD8A, NFIB, GRIN2A, SGK1, MAP3K1, PDCD1, CDC25A, HOXD11, CD79B, BCL7A, CIITA, IGFBP2, FGF23, PAK5, PDGFRA, NDRG1, EYA2, CTNND2, EGFR, STYK1, CD28, U2AF2, CDK1, ADD3, BTLA, ROS1, FLT3LG, CCNE1, COL3A1, KLK2, P2RY8, TOP2A, MET, CD74, ID4, TGFBR3, SHC2, ZNF521, RASGRF1, FLNC, PPARG, FANCI, WIF1, DLEC1, CCND1, CPS1, WNT11, GHR, ST6GAL1, MATK, CBLC, CCN6, WT1, ZNF703, ZBTB16, RMI2, IGF1, PER1, ASTN2, RBM15, COL11A1, ARHGAP20, MIPOL1, RABEP1, SLC34A2, EGF, NEURL1, CDK12, AMH, SLC45A3, BCL2, POU2AF1, ABCC3, WNT10B, BRSK1, CIT, CENPF, FOXO4, RAD51, TTK, PLA2G5, FOS, PIMREG, RECQL4, CD19, GATA2, VEGFA, PLAG1, EPHB1, FRK, CYP2C19, IGF1R, MACROD1, DGKB, CIP2A, JAK3, GNG4, CHEK2, CREB3L1, CDC25C, BCL2A1, FGFR3, GATA6, ENPP2, RET, NCAM1, PLAU, TP63, PAX7, HSPA2, HLF, ANLN, GLI1, TRPS1, FOXO3, HNF1A, NGFR, ROBO2, FHL2, SNCG, CACNA1G, ELP2, EPHA7, CACNA2D3, PAX3, TUSC3, IL6, PTPRR, SGPP2, RAD51B, FZD2, CAMK2A, MLF1, NUTM2A, CXXC4, BCL11A, LRRC7, CTLA4, IL1B, SCN8A, ITK, MMP9, ZFPM2, CCT6B, CARD11, PAX5, KLHL6, ACSBG1, RERG, MMP7, COL9A3, IKZF1, IL21R, ERBB4, MTUS2, CAMTA1, PLCB4, PTGS2, HOXC11, ARHGAP26, FZD3, PAK1, H3C2, RGS7, TNF, PLA2G2A, ALDOC, PEG3, FLT3, LCK, HOXA11, GNAI1, TERT, FCGBP, MUC1, NR4A3, EYA1, AKR1C3, BIRC3, STIL, GPC3, CEBPB, SOCS2, CYP1B1, ITPKA, CD79A, IBSP, ADM, IRF4, AFF3, TGFB2, ABLIM1, ATF3, DTX4, EPHA10, CSF3R, LRRK2, ACVR1C, CXCR4, APOD, H2BC17, AGR3, TNFRSF10D, TNFRSF17, LRP1B, FOSB, COL1A2, EDNRB, PIM1, ETV4, CYFIP2, EGR2, ACSL6, FGF10, NODAL, ALDH1A1, RASAL1, E2F1, PRRX2, TENM1, MYCN, CARMIL2, NT5C2, NTF4, TCL1A, MELK, CXCL8, SFRP2, ADGRG7, PRKCB, SLC1A2, ETV1, CHL1, NGF, IRF8, EPHA3, NR3C1, TRHDE, ESR1, ATP8A2, TMPRSS2, PPARGC1A, NTF3, KIT, MYB, EGR1, DKK1, RANBP17, ITGA7, AKAP12, RASGEF1A, EPHA2, SULF1, IL7R, PRICKLE1, CD36, EPO, GATA3, PROM1, LMO7, RELN, SOX11, NDC80, TYMS, VGLL3, PLCB1, POU5F1, OLR1, LRIG3, TNFAIP3, TNC, CNTN1, RASGRP1, ZNF444, GBP2, CD274, FRS2, INHBA, RAC2, WNT4, KNL1, SFRP4, CKB, MAD2L1, ID3, SMO, DACH1, ERBB2, IKZF2, PRG2, SERP2, MYCL, FZD8, FBN2, EDIL3, ASPH, TP73, BUB1B, FOSL1, GTSE1, NTRK2, ELOVL2, NTRK3, FGFR4, WNT2B, BRIP1, H2BC11, TAL1, ANGPT1, MYH11, MEF2B, SOCS3, GDF6, PLAT, SOX10, SSX2, EPOR, FGF13, SPP1, RYR3, GRIN2B, PAPPA, UBE2C, PDGFD, LAMA1, POSTN, NPM2, BACH2, PPFIA2, EGR3, FANCE, BHLHE22, STAT4, HAS2, WWOX, SERPINE1, CEBPD, MNX1, BMP4, AKAP6, HOOK3, BCL11B, AK5, TET1, CENPU, SERPINF1, RHOH, PTTG1, BTG2, LGR5, SMARCA1, PTK7, COL1A1, H2AC16, IRS1, CAMK2B, BTBD18, IKZF3, BCL6, TAFA5, IL1R1, KLK7, DGKI, TAFA2, ACE, FGF2, TIAM1, ELN
Column: 13058_2020_1379_MOESM2_ESM.xlsx-S8-Unnamed_1

Genes (38): RASGRF1, ATP8A2, SYP, DKK1, BHLHE22, ZNF703, KLK7, PAPPA, IGF1R, WNT11, ABCC3, SOCS1, NDRG1, MYB, FBN2, ELOVL2, DTX4, ESR1, ALDOC, FLNC, EPHB6, RERG, RABEP1, ACSBG1, CAMK2A, HOXD11, EYA1, TENM1, SCN8A, PROM1, COL9A3, FGF14, TP63, BCL2, FGFR4, PLAG1, KIT, RASGRP1
Column: 13058_2020_Article_1379.nxml--Gene
Caption: (Data Supplement S7). Nonetheless, 71 genes with an average, voom normalized expression value of **2**  Differentially expressed genes in ESR1-depleted recurrencesPAPPAKLK7PROM1RASGRF1DKK1EPHB6ABCC3FGFR4FBN2TENM1COL9A3NDRG1TP63SCN8AKITTCL6WNT11SOCS1HOXD11PLAG1DTX4FLNCALDOCACSBG1SYPESR1ATP8A2ELOVL2RABEP1EYA1IGF1RCAMK2ARERGBCL2FGF14RASGRP1BHLHE22ZNF703MYB

Paper: PMC7788918
